Source: Rummagene, which extracts columns of genes from supplementary tables. Genes are given as human symbols even where the study used another organism, and not in the table's order.

Genes (486): DSG1, TYMP, HBB, CCT5, CHTF8, SERBP1, VARS1, GPI, KHSRP, G3BP1, PLEC, ILF3, FKBP4, RPL8, POF1B, SLC25A5, NUCLEOLIN, TPM1, NONO, ZG16B, YWHAQ, ACAT1, SFXN1, VN1R5, ELANE, EHD4, SAMHD1, CS, ALDH1B1, AHNAK, YWHAG, NPM1, MCM7, IARS1, PSMD2, SERPINB5, EIF4A1, TARS1, DDX39B, YARS1, CCT4, SLC25A6, RPS6, RPS8, LDHA, SERPINB3, PSME2, IDH2, RPL18, PPP2R1A, SRP72, PRDX1, DDX3X, SCGB1D2, GMDS, RUVBL2, KRT24, ABCE1, DHX15, ANP32A, CTTN, NAT10, ETHE1, PABPC1, ESYT1, LAP3, DCD, SLC3A2, PDIA4, CPT1A, CCT6A, HEXA, IMPDH1, KRT84, KRT9, FLNB, CCT7, SRSF6, UGT1A6, TUBB, OAS3, CLIC1, NACA, KRT4, CAPZB, MPO, CCT8, SEC61A1, ALYREF, PSMD4, LGALS3BP, ELAVL1, EIF4H, PCCA, LCN2, HSP90B1, HSPA8, HNRNPA2B1, CPNE3, ALB, EIF3B, SNX2, APOL2, H2AZ2, EEF1D, ETF1, STON2, EEF1G, ECI1, DDX1, HSPD1, EPHA2, CACYBP, SOX9, FASN, MISP, SF3A1, AHCY, POTEE, DHCR7, IMPDH2, RUVBL1, CASP14, HSPA4, BAIAP2L1, PSMB7, PGAM5, CKMT1A, CKAP4, AK2, NARS1, SMC3, RTCB, PSMA7, NFKB2, RPN1, ZFYVE27, ACACA, PGAM1, CAPZA2, SLC7A5, G3BP2, GCN1, AZGP1, PCNA, ATP5F1A, GAPDH, RAB21, HSP90AA1, ANXA4, SF3B3, RAB5C, RACK1, ALDH3A1, PHB1, LAMC2, ALDH18A1, KRT77, ANXA2, PCK2, RPL15, RPL7, KRT18, SRSF2, LYZ, SLMAP, COPA, HRNR, ANXA11, PSMA5, RARS1, SET, ALDOA, LGALS3, P4HB, ACTG1, NAMPT, MTREX, PA2G4, TLN1, FH, KRT1, TUFM, KPNB1, ST13, TARDBP, PSMC2, CLTC, ASS1, TUBA4A, KPRP, EEF2, MYH9, LRPPRC, CYP2S1, PRPF8, MDH2, TALDO1, MDH1, PRPF19, BSG, LAMB3, CHCHD3, MCCC2, DMBT1, VASP, DARS1, RPL10A, SF3A3, EWSR1, FXR1, PSMA6, SLC2A1, CNDP2, KRT23, ABCA10, KRT19, KRT10, VCP, UBA1, PTBP1, LETM1, PABPN1, TGM3, RPL14, LTF, TCOF1, HNRNPA3, TSPAN8, NUDT21, KRT5, CAD, GFPT1, AZU1, IPO7, PCBP2, RPL19, CANX, SBSN, ATP5F1B, FAU, SNRPA, PPA1, NUP214, YWHAZ, TUBGCP6, SND1, SERPINB1, RRBP1, ANXA1, CCT2, HNRNPD, DDX17, PSMD12, AP1G1, RNH1, H1-2, TRAP1, H1-0, FLNA, MVP, UPF1, DCAF7, KRT6B, SFPQ, PUF60, KRT6A, VDAC1, LMNA, CCT3, RPL6, PHGDH, KRT2, KRT13, SDHA, XPO1, IDH3B, PYGB, YBX1, FABP5, CSTA, PSMC1, PDIA6, STAT1, TUBB4A, RAN, PC, ANXA5, S100A8, DLST, ARHGDIA, KRT16, PGK1, TUBA1C, LMNB2, ECHS1, BPIFB1, ETFB, CEACAM5, KRT78, SLC25A10, FUBP1, KARS1, RPS2, UGDH, WARS1, CAND1, RPS3A, HSPA5, DSP, RPS4Y1, BUB3, EIF4G1, SLC25A13, RPS3, PFKP, H1-5, HMGB2, CRISP3, HYOU1, H2BC12, OGDH, NUP98, ATP1A1, PSMC4, KRT80, PARP1, DYNC2H1, RPL39, EIF2S2, PSMA3, H3-3B, KRT8, HNRNPC, RPSA, DDX39A, BPIFA1, FDPS, DDX5, XRCC6, S100A9, TXNRD1, MAT2A, EPRS1, CSE1L, PDHA1, GLUD1, ALDH1A3, GART, EIF4A3, MAP4, KIF5B, DHX9, PRTN3, H4C1, YWHAE, RBM14, VDAC2, FLG2, SSR1, TECR, TXN, KRT14, CKB, SNRPN, PRSS3, MCCC1, YWHAH, EIF3I, SFN, RPL27A, RPL13, HNRNPK, EIF2S3, SERPINB12, PDIA3, HSPA1B, RPL29, ACTN1, PKM, PRKDC, RRP12, GOT2, HARS1, HNRNPF, ACTB, TUBB6, CTSG, ALDH2, HMGB1, PRDX6, HNRNPU, NSUN2, LAMP1, HADHB, KPNA4, GOT1, CAT, HSPA9, STIP1, COPB1, YWHAB, DYNC1H1, TPI1, LDHB, ERP29, ENO1, RPLP0, MYH14, ALDH9A1, FARSB, ATIC, TCP1, RTN4, AARS1, XRCC5, VCL, PRSS1, ASNS, EEF1A1, SHMT2, PIP, COPB2, ARHGEF2, GSR, JCHAIN, RPL36A, CALR, ARGLU1, DLD, DSC1, OAT, HNRNPAB, FAF2, MTHFD1, SYNCRIP, NUP93, LMO7, JUP, NPEPPS, PSMA1, ACTN4, UQCRC1, RBM25, HNRNPM, GPS1, EZR, CAP1, ABHD11, PSME1, LUC7L2, PFKM, SUCLG2, CALML5, PIGR, UQCRC2, SSB, PKP1, LTV1, PKP2, CAPNS1, DEFA1, KRT17, HSP90AB1, ERO1A, SLC25A3, RPL3, PDCD6IP, HNRNPA1, CBR1, PCBP1, GANAB, PSMB4, CTNNA1, TNPO3, PSAT1, ATAD3B, PHB2, HSD17B10, FARSA, NUP205, S100A6, AFG3L2, HNRNPH1, GDI2, RPS4X
Column: 42003_2022_4191_MOESM4_ESM.xlsx-P-CON_vs_P-LPK_Common-Unnamed_1
Caption: conjugated with a streptavidin-biotin-P-LPK part were used to incubate with a protein extract from HCT**1**  Supplementary Data 1

Genes (192): SQOR, USP5, MX1, PYCR1, C4B_2, TPM3, TUBB1, ARPC2, RPL21, EMD, TUBB4B, AKR1C1, STOM, HPGD, SPRR1A, PNP, DNM1L, PSMA4, CCDC175, LCP1, NUP88, CDKN2AIP, IDH3A, RBM39, RBBP4, GLS, ARCN1, CAPZA1, SPTBN1, FBL, ATP2A2, IMMT, SNRNP200, QDPR, PSMC5, CRYZ, TOP1, CYFIP1, TBL1Y, STK11IP, SNRPB2, OXSR1, KHDRBS1, ARHGEF17, PRDX4, DUSP28, NUDC, TSC22D2, ARG1, RPL32, SUGT1, KMT2C, TCOF1, SRRM1, PFKL, RCC2, IDH1, SUCLA2, RFC3, PCDHAC2, ALDH7A1, NIPSNAP2, CAPG, EIF3C, DNAJC10, SEC23B, SRPRA, TRIM28, IFRD1, PGD, STT3A, RPL35, ANXA3, ETFA, EPS8, RPS27A, APEX1, ABCF3, SORD, RPL7A, FERMT1, RBMX, HEATR1, HP, HSPA4L, RPS14, ME3, TRIP13, SDHB, CTBP1, HMGB3, SF1, SMC1A, RPS9, MTDH, TRABD2A, FLG, FBRSL1, TSFM, CDSN, NOP56, RANBP1, LARP1, DDX41, RPL4, RPL17, C1orf35, FEN1, DDAH1, GSTO1, DNAJC7, METTL3, GRPEL1, SEPTIN11, MATR3, FKBP3, PDIA3, PRKCSH, HLA-C, ITGA7, SF3B2, HDAC7, SPATA7, EIF4B, ACLY, AIFM1, DDB1, CCDC125, TAP1, SLC1A5, IQGAP1, TGM1, RANBP2, RPL10, ACO1, PAICS, ERLIN1, PML, DCXR, LMNB1, DDX21, PTK2, POLR1E, SART3, SSRP1, EIF2S1, ALDOC, MFAP1, CUL3, PRMT5, UBTF, PPIG, LONP1, TNPO1, MRPL16, NAP1L4, LARS1, LONP2, PSMB6, XIRP2, CWC25, ACADVL, CAPN1, EFTUD2, ACIN1, EIF3L, CDC37, KCNH5, SNRPA1, CTSD, ABCF1, DDX19A, BCLAF1, ATP6V1B2, HSD17B4, GOLGB1, TMPO, PRDX2, PSMB10, NOP2, SRM, RP9, ANP32B, RTRAF, AHSA1, USP9X, SLPI, PPP3CA, EPB41L5, KRT74, PMM2, FIP1L1
Column: 42003_2022_4191_MOESM4_ESM.xlsx-P-CON_Specific-Gene_Symbol
Caption: conjugated with a streptavidin-biotin-P-LPK part were used to incubate with a protein extract from HCT**1**  Supplementary Data 1

Genes (237): ACADVL, ANKFN1, RPL5, SPTAN1, LENG9, TTN, TMPO, KRT25, SLK, GMPPA, NUP62, ZNF622, STRAP, SNRPA1, SQSTM1, EIF3J, CACNA2D1, PAICS, HADH, VDAC3, ITGA6, ACADS, HSDL2, CLPP, TNPO1, SYNGR2, NAA15, PYM1, PSMA4, DDOST, FAT1, HNRNPL, PGM1, SORD, ZNF880, SLC1A5, IQGAP1, KPNA3, SERPINH1, SHROOM3, SOD2, MLEC, UBAP2L, HPGD, IDH1, ALDH7A1, NARS2, MCM6, PSMD14, AHSA1, SRSF1, AIFM1, MMS19, ACTR3, NUP88, STOML2, ADSL, OLA1, HLCS, FAHD1, ATAD3A, SYPL1, MRPS34, EMD, ANXA3, GLS, RPS6KA1, RTRAF, DIS3, HSD17B12, TIMM50, PRPS2, NAP1L4, SEC23B, RANBP1, HSPH1, UBC, KRT72, PITRM1, VTN, EIF3L, EFTUD2, NDUFS3, IPO5, NIPSNAP2, NAE1, WDR82, YARS2, PMM2, ETFA, PMPCB, ATP5F1C, KPNA2, PCCB, ACAA2, CDSN, DECR1, SQOR, GSN, SLC25A22, ZYX, RAD23B, TPM3, ACSL3, GIGYF2, PPP5C, KRT86, UMPS, IMMT, FUS, EIF4A2, FDXR, SPTLC1, CTPS1, TOMM40, FEN1, CTSD, ENO2, GNB2, USP14, ISG15, HEXB, PUM1, IGF2BP3, PPP1CA, AP3B2, NIPSNAP1, CDK1, LYPLAL1, EPS8, EEF1B2, RPL12, COPG2, PGM3, RPL10, ILF2, AP2B1, LMNB1, PLS3, VPS52, RAB6B, TUBB2A, NASP, MATR3, ECH1, LAD1, CLIC4, NDUFS2, ATP2A2, TES, GEMIN4, RPL35, WDR1, XRN2, YBX3, HPRT1, HLA-DRA, SMC2, SEPTIN8, PGD, HDLBP, KPLCE, POR, RBMX, RPN2, CSNK2A1, CTNND1, P4HA2, LRRC47, MX1, CDC26, ERBIN, EIF4E, PDHB, LOC102724594, EPCAM, CAPG, PSMC5, USO1, ACO2, AIMP2, SLC25A11, LYAR, COPG1, PRPF6, PYCR1, RPL7A, AKR1C3, ACTC1, LMAN2, UQCRFS1, LONP1, APOD, MSN, MRPL9, KRT7, DNAJA1, MRPL16, RPL4, PRKCSH, TFRC, PAFAH1B3, PABPC4, PREP, NAP1L1, BRD10, NCLN, FAM120A, RAE1, SLC25A15, SUCLA2, ACACB, COPS5, EIF2S1, HSD17B4, JARID2, TKT, DCXR, IARS2, DDX19A, SLC25A4, SLC25A3, SMC1A, BZW2, PSMD3, OXSR1, PSMD11, C1QBP, RBBP4, CTBP2, NOMO3, ABCD3, NUDC, NOP56, EMG1, TFG, INF2
Column: 42003_2022_4191_MOESM4_ESM.xlsx-P-LPK_Specific-Gene_Symbol
Caption: conjugated with a streptavidin-biotin-P-LPK part were used to incubate with a protein extract from HCT**1**  Supplementary Data 1

Paper: PMC9663589
